Paper: PMC6613506
Gene lists read by software from the paper's tables and supplementary files (Rummagene). Names were converted to human gene symbols, whatever the organism studied; row order is not kept.

Column: cjcr-31-3-533.nxml--Variables
Caption: **Supplementary Table S3**  Partial list of differentially downregulated genes between HCT116-TP53(R273H) and HCT116-TP53(WT) cellsGRHL2CDH1ESRP1MAL2S100A14AIM1ATP8B1AP1M2DSC2KLK6
Genes (11): ALCAM, CDH1, CDH3, CLDN4, CLDN7, ESRP1, GRHL2, MAL2, OCLN, SNAI2, ZEB1

Column: cjcr-31-3-533.nxml--Gene_symbol
Caption: **Supplementary Table S3**  Partial list of differentially downregulated genes between HCT116-TP53(R273H) and HCT116-TP53(WT) cellsGRHL2CDH1ESRP1MAL2S100A14AIM1ATP8B1AP1M2DSC2KLK6
Genes (9): AP1M2, ATP8B1, CDH1, DSC2, ESRP1, GRHL2, KLK6, MAL2, S100A14
